Paper: PMC5385896
Source: Rummagene, which extracts columns of genes from supplementary tables. Genes are given as human symbols even where the study used another organism, and not in the table's order.

Column: v1.xml-Table_1-Gene
Genes (6): AP2S1, CASR, CDKN1B, GNA11, MEN1, RET
